Paper: PMC10230138
Source: Rummagene, which extracts columns of genes from supplementary tables. Genes are given as human symbols even where the study used another organism, and not in the table's order.

Column: 12864_2023_9400_MOESM3_ESM.xls-Sheet1-Unnamed_1
Caption: batch effect-corrected lncRNA expression profile data and obtained 19 DElncRNAs. The heat map (Fig. **3**)  Additional file 3: Table S3. List of miRNAs and mRNAs targeted by MIR222HG
Genes (747): ABCE1 ABHD13 ABHD17B ABHD3 ACAP2 ACBD5 ADAM23 ADAMTS19 ADAMTS9 ADGRL2 AFF3 AGL AGTPBP1 AHCYL1 AICDA AIFM1 AKT3 ALDH1A3 ALDH1L2 ALG2 AMD1 AMER1 AMOTL1 ANKRA2 ANOS1 ANP32E AP1AR AP1G1 AP4E1 AP4S1 AP5M1 APBB2 APC API5 APPBP2 ARFGEF2 ARFIP1 ARHGAP19 ARHGAP42 ARHGAP5 ARK2N ARL13B ARL15 ARL5A ARL6IP5 ARL8A ARMC10 ARPC5 ARSJ ATG7 ATMIN ATP13A3 ATP2B1 AZIN1 B4GALT4 B4GALT5 BAZ2B BBS7 BBX BCAT1 BCL11A BCL2 BDP1 BHLHE41 BICD1 BLMH BNIP2 BRWD1 BTBD10 BTG1 BTLA BTRC C4orf46 C5 C5orf22 C5orf63 C6orf62 CA12 CACNB4 CALCOCO2 CAMK1D CAND1 CARMIL1 CARNMT1 CASD1 CASK CASP7 CAV2 CCDC186 CCDC47 CCDC50 CCN1 CCNT1 CCSER1 CD109 CD274 CD47 CD59 CDC23 CDC5L CDC73 CDK8 CDRT4 CEBPB CELF4 CENPF CEP128 CEP170 CEP350 CEP43 CEP95 CEP97 CHD4 CHM CHPT1 CHST9 CLASP2 CLCN4 CLDN12 CLIP4 CLMN CLOCK CMTR2 CNIH1 CNNM4 CNOT6 CNOT6L COBLL1 COG3 COL4A4 COMMD10 COPS2 COPS8 CORO2A CP CPM CREBZF CROT CSNK1G3 CSRNP3 CYB5D1 CYRIB CYSTM1 DCAF7 DCUN1D1 DCUN1D4 DCUN1D5 DDX3X DDX3Y DDX46 DDX52 DENND5B DGKE DICER1 DIO2 DNAJB14 DNAJB4 DNAJC3 DNAJC6 DNM3 DNTTIP2 DPP8 DPY19L3 DRAM2 DRC8 DST ECHDC2 EDIL3 EEA1 EEF1A1 EEF1E1 EGR3 EHHADH EIF1AX EIF4H ELK3 ELK4 ELP1 ENAH ENOX1 EPHA5 ERBB4 ERCC4 ERCC8 ERMP1 ESCO1 ETNK1 EXT1 FAM168B FAM220A FAM91A1 FAR1 FAT3 FAT4 FBXL20 FCHO2 FEM1B FGF2 FKBP5 FKBP9 FKTN FOXB1 FOXK2 FOXO3 FRAS1 FSBP FSTL5 FUBP3 FYRD1 FZD4 G2E3 G3BP1 GABARAPL2 GALNT4 GFRA1 GGNBP2 GJA1 GLS GNA13 GNAQ GNG12 GPCPD1 GPD2 GPM6A GPR135 GPSM2 GREM2 GRIP1 GRPEL2 GSKIP GTF2IRD1 GTPBP10 GUF1 GULP1 H2AJ HADH HAPSTR1 HAUS6 HDIP1 HEATR5A HELB HERC3 HHIP HIPK3 HMGB1 HMGCS1 HNRNPH2 HOMER1 HOOK1 HOXA13 HS2ST1 HS6ST3 HSDL1 HYCC2 ID2 ID4 IDE IER3IP1 IFT74 IL6ST INHBB INO80D INVS IPO5 IPPK IRF2BP2 IRX2 ITPR1 ITPRID2 JAZF1 JMJD1C KCTD3 KDSR KIAA1958 KICS2 KIT KLF11 KLHDC2 KLHL14 KLHL29 KLHL31 KLHL8 KMT5B KNL1 KPNA3 KPNA4 KRR1 LARP4 LCP1 LEMD3 LGMN LIN7C LMBRD2 LNPEP LOX LPAR3 LPCAT2 LPL LPP LRP12 LRRC49 LRRC58 LRRK2 LSM11 LSM5 LYPD6 LYRM2 LYSMD3 MACIR MAP3K2 MAP3K7 MAPK6 MAPT MBNL3 MBTD1 MCCC1 MCOLN2 MDM2 MECOM MED14 MED7 MET METAP1 METTL2B MFN1 MGAT4A MIA3 MID1IP1 MIER1 MISO1 MKLN1 MLH3 MLLT3 MMADHC MMGT1 MOB3B MOB4 MOSMO MOSPD1 MPEG1 MPP1 MRPL10 MRPL11 MSANTD3-TMEFF1 MSANTD4 MSL2 MT2A MTF2 MTFR1 MTHFD1 MTMR8 MTRR MXI1 MYBL1 MYCBP MYH10 MYO5A MYO6 MYO9A MYT1L N4BP2 NAA35 NABP1 NAMPT NAPB NAV2 NCAM2 NCBP3 NCEH1 NCOA3 NDFIP1 NDFIP2 NDUFB4 NECTIN4 NEIL3 NEK7 NEMP2 NET1 NF1 NFAT5 NFIB NFX1 NFYA NFYB NIN NIPSNAP2 NOVA1 NPR3 NRBF2 NSA2 NSUN3 NSUN6 NUAK1 NUDT19 NUFIP2 NUP160 NUP43 OCIAD1 OCLN OGFOD3 OGT ONECUT2 OPA1 OSBPL11 PABIR1 PAN3 PANK3 PAPSS2 PAQR3 PARD6B PARL PARP11 PARP9 PAX6 PBX1 PCNX1 PCSK2 PDE10A PDE12 PDGFRA PDIA5 PDIK1L PDPK1 PELI2 PFDN4 PHACTR2 PHACTR4 PHLPP1 PIEZO2 PIK3AP1 PIK3CA PIK3CB PIK3R3 PIP4K2A PKIA PLAGL2 PLEKHH2 PLEKHM1 PLPBP PLPP1 PLS3 PLSCR4 PMM2 PNISR PNKD POC1B-GALNT4 POU2F1 PPA2 PPARGC1A PPFIBP1 PPM1A PPM1L PPP1R12A PPP2R3A PRDM1 PRKAA1 PRKD1 PRPF38B PRR16 PRRC2C PRRG1 PRRX1 PRSS35 PRTG PSMC6 PSMD1 PSMD10 PSME1 PSME4 PSMG1 PTAR1 PTBP3 PTGER3 PTP4A1 PTPN4 PTPRD PTPRJ PTPRR PURB PYGO1 QKI QSER1 R3HDM1 RAB18 RAB22A RAB27B RAB3C RAB5B RAD21 RAD54B RALGPS2 RAMAC RAP1A RARS1 RASA1 RASA2 RBAK RBBP6 RBMS1 RC3H1 RC3H2 RCHY1 RCOR1 REEP3 REPS1 RET REV1 REV3L RGS16 RHOT1 RICTOR RMDN1 RNF115 RNF152 RNF182 RO60 RORA RPS3A RPS6KA3 RRM1 RRM2B RUFY3 RUNX2 S100A14 SACS SAE1 SAP30L SDHAF3 SEC22C SEC63 SECISBP2L SELENOF SELENOI SENP6 SEPSECS SERBP1 SERINC1 SERP1 SERTAD4 SESN1 SETD7 SFT2D3 SH3D19 SH3GL3 SH3PXD2A SHCBP1 SHTN1 SIK1 SIM1 SLAIN2 SLBP SLC16A10 SLC24A1 SLC25A36 SLC25A40 SLC30A1 SLC33A1 SLC35E3 SLC35F5 SLC4A7 SLC5A3 SLC66A3 SLCO1A2 SLITRK4 SLK SLTM SMAD6 SMARCE1 SMC2 SMIM14 SMN1 SMN2 SMURF2 SMYD2 SNAPC3 SNTB1 SNX10 SNX13 SNX14 SNX18 SNX2 SOAT1 SOCS4 SOX11 SP1 SPARCL1 SPATA13 SPATA17 SPICE1 SPOCK3 SPOPL SPP2 SRP19 SRSF10 SSX2IP ST6GALNAC3 ST6GALNAC5 STAG1 STAG2 STARD4 STAT1 STAU2 STRN STX12 STX6 STXBP3 STYX SUMO3 SUV39H2 SUZ12 SVIP SYAP1 SYPL1 SYT12 TAF1 TANC1 TBL1XR1 TBPL1 TCEAL9 TCF4 TDRP TENT5A TES TFCP2 TFDP2 TGFBR1 THAP10 THBD THRAP3 TLCD4 TLK1 TMCC3 TMEFF1 TMEM106B TMEM14A TMEM170B TMEM33 TMEM47 TMEM64 TMEM68 TMF1 TMOD2 TMOD3 TMTC1 TMTC2 TMTC3 TNPO1 TNRC6A TNS1 TOPORS TRAPPC13 TRAPPC3L TRDN TRIB1 TRIM33 TRIM59 TRIM8 TRIM9 TRPC3 TRPS1 TSTD2 TTC23 TTC33 TTC7B TVP23C-CDRT4 TXNRD1 UBA6 UBE2D2 UBE2D3 UBE2G1 UBE2N UBE2QL1 UBE2W UBE3D UBN2 UBR1 UBR3 UBXN4 UFM1 UGGT2 UHMK1 UMPS USP7 USP8 UST UTP14C VAPA VAPB VCAN VCL VLDLR VPS13A VPS37A WAC WAPL WASF2 WASHC4 WDR36 WDR43 WIPF1 WNT5A XIAP XPNPEP3 XPO1 XPOT XPR1 XRN1 YIPF4 YIPF6 YTHDC2 YTHDF3 ZBTB10 ZBTB20 ZBTB21 ZBTB33 ZBTB34 ZC3H12C ZC3H6 ZC3H7A ZCRB1 ZFC3H1 ZFHX4 ZFP37 ZFYVE16 ZMPSTE24 ZMYM2 ZNF148 ZNF24 ZNF257 ZNF264 ZNF281 ZNF391 ZNF451 ZNF507 ZNF561 ZNF572 ZNF585A ZNF618 ZNF621 ZNF638 ZNF641 ZNF649 ZNF704 ZNF780B ZNF800 ZNRF3 ZYG11B

Column: 12864_2023_9400_MOESM1_ESM.xls-Sheet1-Unnamed_1
Caption: from the Gene Expression Omnibus database managed by the National Center for Biotechnology Information [2**1**]  Additional file 1: Table S1. List of ferroptosis-related genes
Genes (417): ABCB10 ABCB6 ABCC1 ABRAXAS2 ACO1 ACSF2 ACSL1 ACSL3 ACSL4 ACSL5 ACSL6 ACTBL2 ACTC1 ACVR1B AGPAT3 AHCY AIFM2 AKR1C1 AKR1C2 AKR1C3 ALB ALDOA ALOX12 ALOX12B ALOX15 ALOX15B ALOX5 ALOXE3 ALYREF ANGPTL7 ANO6 ANXA1 ARRDC3 ASNS ATF3 ATF4 ATG13 ATG16L1 ATG3 ATG4D ATG5 ATG7 ATM ATP5F1A ATP5F1B ATP5MC3 ATP6V1G2 AURKA BACH1 BANF1 BAP1 BECN1 BID BMAL1 BNIP3 BRD4 CA9 CAPG CARS1 CASP8 CAV1 CBS CBX3 CCL5 CCT3 CCT4 CCT5 CCT6A CCT8 CD44 CDKN1A CDKN2A CDO1 CEBPG CFL1 CFTR CHAC1 CHMP5 CHMP6 CISD1 CISD2 CKB CNBP CNTNAP4 CP CRYAB CS CXCL2 CYB5R1 CYBB DDIT3 DDIT4 DECR1 DHX9 DLST DNAJB6 DPP4 DPYSL2 DRD4 DRD5 DUOX1 DUOX2 DUSP1 DUT EGFR EGLN1 EGLN2 EIF2AK4 EIF2S1 EIF4A1 ELAVL1 EMC2 ENO2 ENPP2 EPAS1 ERH EWSR1 FADS2 FAM120A FANCD2 FASN FBXW7 FDFT1 FH FLT3 FSCN1 FTH1 FTL FTMT G0S2 G3BP1 G6PD GABARAPL1 GABARAPL2 GABPB1 GCH1 GCLC GCLM GDF15 GLS2 GNB3 GOT1 GPI GPT2 GPX2 GPX4 GSS GSTP1 GUCY1A1 H2AC1 H2AC21 HADHA HAMP HAVCR1 HBA1 HDDC3 HELLS HERPUD1 HIC1 HIF1A HILPDA HMGB1 HMGCR HMGN1 HMOX1 HNF4A HNRNPA1 HNRNPA3 HNRNPD HNRNPL HNRNPM HP HRAS HSD17B11 HSF1 HSP90B1 HSPA5 HSPA9 HSPB1 IDH1 IDH2 IFNG IL33 IL6 IREB2 ISCU ITGA6 ITIH3 JDP2 JUN KBTBD3 KEAP1 KHDRBS1 KIAA1614 KLHL24 KRAS KSR2 LAMP2 LDHB LONP1 LPCAT3 LPIN1 LRPPRC LURAP1L MAFG MAP1LC3A MAP1LC3B MAP1LC3B2 MAP1LC3C MAP3K5 MAP4 MAPK1 MAPK14 MAPK3 MAPK8 MAPK9 MDM2 MDM4 MIF MIOX MT1G MT3 MTDH MTOR MUC1 MUC16 MYB MYC MYH10 MYH9 MYL6B NACA NAP1L1 NCF2 NCOA4 NEDD4 NF2 NFE2L2 NFS1 NGB NNMT NOLC1 NOS2 NOX1 NOX3 NOX4 NOX5 NQO1 NRAS OTUB1 OXSR1 PANX1 PARK7 PCBP1 PCBP2 PCBP3 PCK2 PDIA3 PDIA4 PDIA6 PEBP1 PFN2 PGD PGK1 PHKG2 PIK3CA PLA2G6 PLIN2 PLIN4 PLXNA4 PML POR PRC1 PRDX1 PRDX2 PRDX6 PRKAA1 PRKAA2 PRNP PROM2 PSAT1 PTBP1 PTEN PTGS2 RACK1 RB1 RELA RGS4 RIPK1 RNF113A RPA2 RPL10 RPL13A RPL15 RPL26 RPL30 RPL34 RPL36A RPL38 RPL5 RPL7 RPL8 RPLP0 RPLP2 RPS13 RPS3A RPS4X RPS7 RPSA RRM2 RTL1 RUFY1 RUFY3 RUVBL1 SAT1 SAT2 SCD SCP2 SELENOS SESN2 SETD1B SIAH2 SIRT1 SLC11A2 SLC1A4 SLC1A5 SLC25A31 SLC2A1 SLC2A12 SLC2A14 SLC2A3 SLC2A6 SLC2A8 SLC38A1 SLC39A14 SLC39A8 SLC3A2 SLC40A1 SLC7A11 SLC7A5 SMC3 SNRPA SNRPC SNRPD1 SNRPD2 SNRPF SNU13 SNX4 SOCS1 SP1 SQSTM1 SRC SREBF1 SRSF8 SRXN1 SSBP1 STAT3 STEAP3 STMN1 STYK1 TBC1D5 TEX264 TF TFAP2C TFR2 TFRC TGFBR1 TIGAR TLR4 TMBIM4 TNF TNFAIP3 TP53 TP63 TRIB3 TRIM28 TSC22D3 TUBA1A TUBA4B TUBB4A TUBE1 TXNIP TXNRD1 UBA1 UBC UCHL1 ULK1 ULK2 USP44 VAPA VAPB VDAC1 VDAC2 VDAC3 VEGFA VIM VLDLR WBP11 WIPI1 WIPI2 WTAP WWTR1 XBP1 XRCC5 XRCC6 YAP1 YBX1 YTHDF3 YWHAB YWHAE YWHAG YWHAZ YY1AP1 ZEB1 ZFP36 ZFP69B ZNF419
